Gene lists read by software from the paper's tables and supplementary files (Rummagene). Names were converted to human gene symbols, whatever the organism studied; row order is not kept.

Genes (5): SCN10A SCN11A CD1C APP SCN8A
Column: molecules-26-05882.nxml--Reaction_a
Caption: formations are competing, namely the formation of C-C cross-coupled R11 and reduced product R1 (**Table 3**)  C-C cross-coupling of 4-chlorobenzonitrile S1 and N-methylpyrrole S9. Full conversion of 4-chlorobenzonitrile was observed, forming both the C-C cross-coupled R11 and dehalogenated R1 product. The selectivity to both products is shown as ratio of R11 and R1. The reactions were prepared according to the general protocol discussed in the experimental section, with the addition of 5 equivalents of N-methylpyrrole S9 1PN1PN2PN3PN4PN5PN6

Paper: PMC8512223
